Paper: PMC10840164
Gene lists read by software from the paper's tables and supplementary files (Rummagene). Names were converted to human gene symbols, whatever the organism studied; row order is not kept.

Column: 13073_2024_1290_MOESM1_ESM.docx-1-Renamed_ID
Genes (7): HLA-DMB, IFITM3, RTL8C, CCL3, HLA-DRB1, HLA-C, CCL4

Column: 13073_2024_1290_MOESM1_ESM.docx-2-Interferon-stimulated_gene
Genes (16): B2M, CCRL2, CNP, CXCL10, ADAR, BST2, CASP8, CXCL11, CD74, CASP1, CD47, BATF2, CSF1, C1S, CMPK2, CMTR1

Column: 13073_2024_1290_MOESM1_ESM.docx-2-Interferon-stimulated_gene_1
Genes (16): IFI44, IFIT2, ELF1, HELZ2, EIF2AK2, HERC6, IFI27, IFI44L, GMPR, EPSTI1, IFI30, IFI35, IFIT3, IFIH1, DDX60, DHX58

Column: 13073_2024_1290_MOESM1_ESM.docx-2-Interferon-stimulated_gene_2
Genes (16): IRF7, LGALS3BP, LAMP3, ISG20, IL15, IRF9, IL7, LPAR6, IRF1, LY6E, IL4R, MOV10, LAP3, IRF2, IFITM1, ISG15

Column: 13073_2024_1290_MOESM1_ESM.docx-2-Interferon-stimulated_gene_3
Genes (16): NUB1, PROCR, PARP14, NMI, IFI16, PARP12, MX1, PARP9, OAS1, PLSCR1, NCOA7, OGFR, OASL, MVB12A, PNPT1, PSMA3

Column: 13073_2024_1290_MOESM1_ESM.docx-2-Interferon-stimulated_gene_4
Genes (15): RIPK2, RNF31, PSME2, RTP4, SP110, SLC25A28, SAMD9, STAT2, RSAD2, PSMB9, TDRD7, TAP1, PSME1, SELL, PSMB8

Column: 13073_2024_1290_MOESM1_ESM.docx-2-Interferon-stimulated_gene_5
Genes (15): TRIM14, IFIT5, IFI6, MX2, UBA7, TRIM21, TXNIP, GBP3, TRIM26, TENT5A, TRAFD1, UBE2L6, TRIM25, GBP7, OAS2

Column: 13073_2024_1290_MOESM1_ESM.docx-4-Pro-inflammatory_cytokine_gene
Genes (14): TNFSF8, LTA, TNFSF14, TNFSF9, FASLG, IL36A, IL36R, IL37, IL33, IL1B, LTB, IL18BP, IL1A, IL18

Column: 13073_2024_1290_MOESM1_ESM.docx-4-Pro-inflammatory_cytokine_gene_1
Genes (14): TNFSF10, IL6, CLCF1, IL31, TNFSF13, LEPR, TNFSF4, TNFSF15, IFNG, LIF, TNFSF11, TNF, TNFSF12, IFNB1

Column: 13073_2024_1290_MOESM1_ESM.docx-4-Pro-inflammatory_cytokine_gene_2
Genes (14): CCL3, CCL22, CCL15, CCL16, CCL19, CCL17, CCL4, CCL28, CCL25, CCL18, CCL2, CCL5, CCL20, CCL7

Column: 13073_2024_1290_MOESM1_ESM.docx-4-Pro-inflammatory_cytokine_gene_3
Genes (15): CXCL10, CXCL1, CXCL12, CXCL2, CXCL14, CXCL9, CXCL8, CXCL11, CX3CL1, CXCL6, XCL1, CXCL16, CXCL17, CCL8, CXCL13

Column: 13073_2024_1290_MOESM2_ESM.csv--ligand
Genes (76): ALCAM, VCAN, AREG, FCN2, TNF, CTF1, IL1A, ITGAL, CALR, F12, APOE, MMP13, ICAM4, IL15, PTPRJ, ICAM1, CCL3, FN1, LPL, CCL2, CD14, TNFSF13B, CXCL10, CD274, ADM, OSM, TGFB2, IL4R, TRAF2, APP, CXCL1, HBEGF, IL1B, CCL5, IL7, SERPING1, SELPLG, TGFB1, ANXA1, ADAM9, IL1RAP, CCL8, CCL4, PDCD1LG2, CD58, LIF, CXCL16, CXCL8, CDH1, ITGB2, ICAM2, VEGFA, SPP1, FLT3LG, IL16, IL6R, THBS1, TNFSF13, IL6, TGFB3, SERPINA1, CTLA4, SEMA3G, ICAM5, CD28, EREG, ICAM3, CD80, CSF1, MMP9, TIMP1, CD86, SERPINC1, WNT5A, IL1RN, CD6

Column: 13073_2024_1290_MOESM2_ESM.csv--receptor
Genes (72): ITGB1, SELL, CXCR3, EGFR, CCR5, CALCRL, CXCR6, FLT1, IL2RG, ITGB2, CD9, CD2, CD44, CD63, ACKR2, ACKR1, ITGAV, TNFRSF21, CSF1R, CD28, KDR, ITGAL, TNFRSF1A, ITGAM, TNFRSF13B, TNFRSF1B, CTLA4, CD86, IL13RA1, ERBB3, ERBB4, CD80, OSMR, LIFR, ITGA8, CD4, FLT3, LRP1, NRP2, RAMP3, CD47, VLDLR, CCR3, IL6ST, ITGA6, TGFBR3, RAMP2, CD6, CD93, ICAM1, ALCAM, ITGA4, CD74, PDCD1, ACKR4, SELP, ITGB3, ROR1, TLR2, IL1R1, CCR2, ITGA5, SDC2, NRP1, IL6R, CD36, IL1R2, IL2RB, IL1RAP, IL7R, PDGFRB, CCR10
